Source: Rummagene, which extracts columns of genes from supplementary tables. Genes are given as human symbols even where the study used another organism, and not in the table's order.

Genes (14): RPL11 RPL23 RPL26 RPL37 RPL5 RPL7A RPS14 RPS19 RPS20 RPS23 RPS26 RPS27A RPS6 RPS7
Column: ncomms11390-s5.xlsx-Table4_r-proteins_literature-Supplementary_Table_4_Comparison_between_our_data_and_the_literature
Caption: Supplementary Data 4Comparison with literature

Genes (76): FAU RPL10 RPL10A RPL11 RPL12 RPL13 RPL13A RPL14 RPL15 RPL17 RPL18 RPL18A RPL19 RPL21 RPL22 RPL23 RPL23A RPL24 RPL26 RPL27 RPL27A RPL28 RPL29 RPL3 RPL30 RPL31 RPL32 RPL34 RPL35 RPL35A RPL36 RPL36A RPL37 RPL37A RPL38 RPL39 RPL4 RPL41 RPL5 RPL6 RPL7 RPL7A RPL8 RPL9 RPLP0 RPS10 RPS11 RPS12 RPS13 RPS14 RPS15 RPS15A RPS16 RPS17 RPS18 RPS19 RPS2 RPS20 RPS21 RPS23 RPS24 RPS25 RPS26 RPS27 RPS27A RPS28 RPS29 RPS3 RPS3A RPS4X RPS5 RPS6 RPS7 RPS8 RPS9 RPSA
Column: ncomms11390-s3.xlsx-Table_2_siRNAs-siRNA_sequences
Caption: Supplementary Data 2siRNA

Paper: PMC4897761
